Paper: PMC8649955
Source: Rummagene, which extracts columns of genes from supplementary tables. Genes are given as human symbols even where the study used another organism, and not in the table's order.

Column: Table_1.docx-0-HALLMARK__HYHPOXIA
Caption: hypoxia-stimulated genes available from GSEA and estimated their prognostic value for further classification ( **Table S1**)  Click here for additional data file
Genes (188): ACKR3, ADM, ADORA2B, AKAP12, ALDOA, ALDOB, ALDOC, AMPD3, ANGPTL4, ANKZF1, ANXA2, ATF3, ATP7A, B3GALT6, B4GALNT2, BCAN, BCL2, BGN, BHLHE40, BNIP3L, BRS3, BTG1, CA12, CASP6, CAV1, CCNG2, CDKN1A, CDKN1B, CDKN1C, CHST2, CHST3, CITED2, COL5A1, CP, CSRP2, CXCR4, DCN, DDIT3, DDIT4, DPYSL4, DTNA, DUSP1, EDN2, EFNA1, EFNA3, EGFR, ENO1, ENO2, ENO3, ERRFI1, ETS1, EXT1, F3, FAM162A, FBP1, FOS, FOSL2, FOXO3, GAA, GALK1, GAPDH, GAPDHS, GBE1, GCK, GCNT2, GLRX, GPC1, GPC3, GPC4, GPI, GRHPR, GYS1, HACL2, HAS1, HDLBP, HEXA, HK1, HK2, HMOX1, HOXB9, HS3ST1, HSPA5, IDS, IER3, IGFBP1, IGFBP3, IL6, INHA, IRS2, ISG20, JMJD6, JUN, KDELR3, KDM3A, KIF5A, KLF6, KLF7, KLHL24, LALBA, LDHA, LDHC, LOX, LXN, MAFF, MAP3K1, MIF, MT1E, MT2A, MXI1, MYH9, NAGK, NCAN, NDRG1, NDST1, NDST2, NEDD4L, NFIL3, NR3C1, P4HA1, PAM, PCK1, PDGFB, PDK1, PDK3, PFKFB3, PFKL, PFKP, PGF, PGK1, PGM1, PGM2, PHKG1, PIM1, PKLR, PKP1, PLAC8, PLAUR, PLIN2, PNRC1, PPARGC1A, PPFIA4, PPP1R15A, PPP1R3C, PRDX5, PRKCA, PYGM, RBPJ, RORA, RRAGD, S100A4, SAP30, SCARB1, SDC2, SDC3, SDC4, SELENBP1, SERPINE1, SIAH2, SLC25A1, SLC2A1, SLC2A3, SLC2A5, SLC37A4, SLC6A6, SRPX, STC1, STC2, SULT2B1, TES, TGFB3, TGFBI, TGM2, TIPARP, TKTL1, TMEM45A, TNFAIP3, TPBG, TPD52, TPI1, TPST2, UGP2, VEGFA, VHL, VLDLR, WSB1, XPNPEP1, ZFP36, ZNF292

Column: Table_1.docx-1-Genes
Caption: hypoxia-stimulated genes available from GSEA and estimated their prognostic value for further classification ( **Table S1**)  Click here for additional data file
Genes (5): AQP3, CNFN, DDIT4, KRT10, KRT8
